Gene lists read by software from the paper's tables and supplementary files (Rummagene). Names were converted to human gene symbols, whatever the organism studied; row order is not kept.

Genes (926): AAR2, ABCA13, ABCC9, ABCD2, ABCE1, ABI1, ACVR2A, ADAM10, ADAM17, ADAMTS15, ADAT2, ADGRF1, ADNP, ADRM1, AFF3, AFF4, AGBL3, AGBL4, AGFG1, AGL, AGO2, AHCYL1, AHR, AKAP7, ALG2, ALKBH5, ANK3, ANKRD29, ANKRD36B, ANKRD36C, ANKRD42, ANXA9, APOL2, APOL6, APPL1, AQP5, AR, ARHGAP20, ARHGAP42, ARHGDIA, ARHGEF35, ARID3A, ARL4A, ARL6IP1, ARNT, ASCL1, ASF1A, ASPH, ASXL1, ATF1, ATF2, ATF3, ATF5, ATF7, ATOH8, ATP2B4, ATP4B, ATP6V1A, ATXN1, B3GALT5, BARHL1, BATF, BAZ2B, BCAT1, BCL2L11, BCL3, BCL6, BCLAF1, BCOR, BHLHE40, BICC1, BKGD, BLTP1, BMAL1, BNC1, BOD1, BORCS5, BRCA1, BRD2, BRD3, BRD4, BRIP1, BRPF3, BUB1B, C11orf71, C12orf75, C12orf76, C1QTNF7, C2orf72, C5orf24, C6orf132, CABP7, CACNB2, CALCRL, CALD1, CALHM4, CAMK4, CAND1, CAST, CAT, CBFB, CBX3, CBX5, CCDC121, CCDC122, CCDC170, CCDC83, CCNT2, CCT4, CDC42, CDC42SE2, CDK12, CDK6, CDK7, CDK8, CDK9, CDX2, CEBPA, CEBPB, CEBPD, CENPA, CHD1, CHD2, CHD7, CHD8, CHEK2, CHIC1, CHSY3, CISH, CLOCK, CMTR2, CNOT3, CNTN1, CNTN5, COBL, COBLL1, COL4A1, COL4A2, COPS2, CPSF3, CREB1, CREBBP, CREBL2, CREBZF, CRISP1, CRISPLD1, CS, CSF2RB, CSPP1, CSTF1, CTCF, CTCFL, CTNNA1, CUL4B, CUX1, CXADR, CXXC1, CYP26B1, CYP2S1, DAZAP2, DCAF12, DCDC2, DCTN5, DDX17, DDX3X, DDX3Y, DEK, DENND10, DENND2B, DENND5B, DGCR8, DHRS2, DIPK2A, DKC1, DLG2, DLX1, DLX2, DMC1, DMXL1, DNMT1, DNMT3A, DOCK6, DRAP1, DSG2, DSP, DTWD1, DUSP1, DYDC2, DYNC1I2, DYNC1LI1, DYNLT5, DYRK2, E2F1, E2F2, E2F3, E2F4, E2F5, E2F6, E2F7, E2F8, EBF1, ECE1, EEA1, EGR1, EHF, EID1, EIF2S1, EIF4EBP1, ELF1, ELF2, ELF4, ELK1, ELK4, ELOA2, ENOSF1, ENPP2, ENTPD1, ENTPD7, EOMES, EP300, EPB41L4B, EPG5, EPN2, ERBB2, ERBB4, ERCC6, ERG, ERI2, ERRFI1, ESR1, ESRRG, ETS1, ETS2, ETV1, EVI5, EXD2, EXOC6, EXPH5, EYS, EZH1, EZH2, FAM47E-STBD1, FAM78B, FAXC, FBXL19, FBXW2, FCMR, FER, FERMT2, FEZ2, FGFR2, FHIP2A, FKBP14, FLI1, FLT1, FNDC3B, FOS, FOSL1, FOSL2, FOXA1, FOXA2, FOXD2, FOXG1, FOXK1, FOXM1, FOXP1, FOXQ1, FRMD6, FRS2, FRYL, FUT9, FYTTD1, FZD6, G2E3, GAB1, GAB3, GABPA, GABRA1, GABRA4, GABRB1, GATA1, GATA2, GATA3, GATA4, GATA6, GATAD1, GCA, GCSAM, GFPT1, GGCX, GJB4, GLB1, GLCCI1, GLI2, GLYATL1, GOSR2, GPANK1, GPATCH2L, GPATCH4, GPM6A, GPR180, GPS2, GREB1, GREM2, GRIN1, GRM5, GRM6, GSG1L, GSKIP, GTF2B, GTF2E1, GTF2F1, GUCY1A2, GULP1, GZMK, H2AZ1, H3C14, HAND1, HCFC1, HDAC1, HDAC2, HDAC6, HDAC8, HECW2, HEXIM1, HEY1, HIF1A, HIPK1, HIRA, HMCN1, HMGCS1, HMGN2, HMGN3, HNF1B, HNF4A, HNF4G, HNRNPH3, HNRNPU, HOXA1, HOXA13, HOXA4, HOXA5, HOXA6, HOXB13, HOXC4, HOXC9, HOXD13, HS6ST2, HSF1, HSF5, HTATIP2, HTR1F, HYCC2, ICOSLG, IDI1, IFNAR1, IGF2BP3, IKZF1, IL15, IL36RN, IMPA1, INHBB, IP6K2, IQCH, IRF1, IRF2, IRF4, ITGA7, ITGA9, ITGAV, ITGB6, ITGB8, ITPR2, ITPRID2, JAZF1, JDP2, JMJD1C, JUN, JUND, KANSL1L, KAT2B, KAT7, KBTBD8, KCNJ9, KCNMA1, KDM1A, KDM1B, KDM2B, KDM4A, KDM5A, KDM5B, KDM7A, KDSR, KLF1, KLF11, KLF3, KLF4, KLF5, KLRC4-KLRK1, KLRD1, KMT2A, KMT2C, KMT2D, KPNA3, KRT28, KYNU, LARP4, LARP7, LARS1, LDAH, LDB2, LDLR, LEF1, LEPROTL1, LGALS8, LHFPL2, LIN7A, LIPA, LIPT2, LMO4, LNX2, LPAR4, LRAT, LRCH1, LRFN5, LRIF1, LRP4, LRP8, LRRTM2, LYPD1, LYPLAL1, LYRM7, MACROH2A1, MAFF, MAFK, MAL2, MAMLD1, MAP1B, MAP2K5, MAP3K2, MAP3K20, MAP3K9, MARK1, MARK3, MASP1, MATCAP1, MATN3, MATR3, MAX, MAZ, MBD3, MCC, MCM9, MCPH1, MECOM, MECP2, MED1, MED12, MED26, MEF2A, MEF2C, MEIOC, MEIS1, MEST, METTL21C, MEX3C, MGARP, MICU2, MICU3, MIER3, MMGT1, MMP1, MND1, MNT, MON2, MPP2, MRPL35, MSI2, MSX1, MT1E, MTA3, MTCH2, MTFR1L, MTMR7, MXD1, MXI1, MYB, MYBL2, MYC, MYCN, MYLK, MYO1F, MYO3B, MYO5B, MYO6, MYOD1, N4BP1, N4BP3, NANOG, NAPEPLD, NAPG, NAV3, NCAM1, NCOR1, NCOR2, NDST3, NDUFC2, NDUFS4, NELFA, NELFE, NEURL4, NEUROD1, NFAT5, NFE2, NFIB, NFIC, NFYB, NINJ1, NIPBL, NKX2-1, NLGN3, NME2, NNAT, NOAZFP, NOL4L, NOS1, NOTCH1, NOTCH2NLA, NPAT, NPEPL1, NPHP1, NPIPB4, NPIPB5, NPL, NPTN, NR1D1, NR1H3, NR2C1, NR2C2, NR2F2, NR3C1, NR5A1, NRG1, NRP1, NRXN1, NSD2, NSD3, NT5C3A, NTN4, NUBPL, NUDT21, NUFIP2, NUP153, NUP58, OAT, OCLN, OGFRL1, OPHN1, OPN5, ORC4, OTX2, P2RY11, PACSIN2, PAFAH1B2, PAG1, PAK5, PALS1, PAPOLG, PAQR5, PARP15, PATZ1, PAX5, PBX1, PBX2, PBX3, PCDH7, PCF11, PCMTD2, PCSK1, PDE9A, PDIK1L, PDPR, PDX1, PEX5L, PGAM1, PGAM4, PGAP4, PGM2L1, PGR, PGRMC2, PHACTR2, PHF20L1, PHF8, PI4K2A, PIAS2, PIGA, PIGM, PIK3C2A, PIP4K2A, PITPNM2, PITX3, PLAA, PLAAT5, PLCL1, PLEKHG7, PLEKHH1, PLPPR4, PMF1, PML, PNPLA6, POGLUT1, POGLUT3, POLR2A, POU2F2, POU5F1, PPARG, PPIL2, PPM1H, PPM1L, PPP4R3B, PPTC7, PRDM16, PRH2, PRICKLE2, PRKAA1, PRKD3, PRMT8, PRNP, PRR5L, PSAT1, PSIP1, PTBP1, PTCH1, PTCHD4, PTPDC1, PTPRA, PTPRE, PTPRG, PXMP4, QSER1, RAB10, RAB21, RAB31, RAB33B, RAB3C, RAB40B, RAB6A, RAD1, RAD21, RAP2A, RAPGEF6, RARA, RASD1, RASSF8, RB1, RBBP5, RBCK1, RBM11, RBM27, RBM48, RBM7, RBMS2, RCBTB1, RCOR1, REEP5, RELA, REST, RFLNB, RFX2, RFX3, RFX5, RGL1, RHOQ, RIPK1, RIT1, RLN2, RMDN1, RNF128, RNF145, RNF169, ROCK2, ROR1, RORA, RRP15, RSPH4A, RTF1, RUNX1, RUNX3, RXRA, SAMD12, SAMD8, SAP30, SAR1A, SATB1, SCAI, SCCPDH, SEC14L1, SEMA4A, SERINC5, SET, SETD1A, SETDB1, SEZ6, SGMS1, SH3GLB1, SHC4, SIN3A, SIRT6, SIX1, SIX5, SLC16A2, SLC16A7, SLC17A2, SLC22A11, SLC22A23, SLC22A5, SLC24A3, SLC25A36, SLC25A46, SLC25A48, SLC30A5, SLC30A7, SLC31A2, SLC38A1, SLC38A10, SLC46A3, SLC5A1, SLC5A3, SLC7A1, SLPI, SMAD1, SMAD2, SMAD3, SMARCA2, SMARCA4, SMARCB1, SMC1A, SMC3, SMURF1, SNAI2, SNAP91, SNCAIP, SNRK, SNX11, SOCS3, SOX2, SOX9, SP1, SPAG1, SPDEF, SPEF2, SPI1, SPIB, SPOP, SPRED1, SRF, SRSF3, ST18, ST6GAL2, STAC, STAG1, STAR, STAT1, STAT2, STAT3, STAT5B, STEAP4, STK32A, STRBP, STRN, STXBP5L, SUMO1, SUMO2, SUPT5H, SUZ12, SVIP, SYNCRIP, SYNDIG1L, SYNJ1, SYPL2, TAB3, TACSTD2, TAF1, TAF1D, TAF3, TAF7, TAF9B, TAL1, TBC1D25, TBC1D8B, TBL1X, TBL1XR1, TBL1Y, TBP, TCAIM, TCF12, TCF3, TCF4, TCF7, TCF7L2, TDRD5, TEAD1, TEAD4, TEK, TENM3, TET2, TFAP2A, TFAP2C, TGFB2, TGS1, THEMIS, THNSL1, TLE3, TMED5, TMEM121B, TMEM127, TMEM18, TMEM181, TMEM218, TMEM39A, TMEM62, TMOD3, TNFRSF11A, TNRC6A, TP53, TP63, TP73, TPT1, TRABD2B, TRAF3, TREM1, TRIM24, TRIM25, TRIM28, TRIM34, TRIM45, TRIM6-TRIM34, TRIM65, TRPC3, TRPS1, TSGA10, TSPAN12, TSPAN9, TTC23L, TTC39C, TUBAL3, UBE2K, UBE2Z, UBLCP1, UBN1, UBN2, UBR1, UBTF, UGDH, USF1, USF2, USP15, USP31, USP42, USP47, VAX1, VPS4B, VWA2, WAPL, WASHC5, WDR20, WDR37, WDR5, WDR82, WEE1, WFDC6, WIZ, WRNIP1, WWC3, WWTR1, XIAP, YAP1, YOD1, YWHAB, YY1, ZBTB33, ZBTB39, ZBTB43, ZBTB44, ZBTB48, ZBTB7A, ZBTB7B, ZBTB9, ZC3H11D, ZC3H12B, ZC3H14, ZC3HAV1, ZDHHC13, ZDHHC17, ZEB1, ZFAND5, ZFP42, ZMIZ1, ZMPSTE24, ZMYND11, ZMYND8, ZNF135, ZNF143, ZNF148, ZNF195, ZNF217, ZNF250, ZNF263, ZNF274, ZNF280D, ZNF3, ZNF365, ZNF384, ZNF395, ZNF407, ZNF41, ZNF432, ZNF451, ZNF460, ZNF511, ZNF598, ZNF704, ZNF805, ZNF83, ZNF92, ZSWIM6
Column: 12967_2024_5876_MOESM7_ESM.xlsx-hsa-miR-5094-Unnamed_2

Genes (361): AAR2, ABCA13, ABCC9, ABCE1, ABI1, ACVR2A, ADAM10, ADAM17, ADAMTS15, ADAT2, AFF3, AFF4, AGBL3, AGBL4, AGFG1, AGL, AKAP7, ALG2, ANK3, ANKRD29, ANXA9, APOL6, APPL1, AQP5, ARHGAP20, ARHGAP42, ARHGEF35, ARL4A, ARL6IP1, ASPH, ATP2B4, ATP4B, ATP6V1A, ATXN1, BAZ2B, BCAT1, BCL2L11, BCLAF1, BICC1, BKGD, BNC1, BRIP1, BUB1B, C12orf75, C5orf24, C6orf132, CABP7, CACNB2, CALCRL, CALD1, CAMK4, CCDC121, CCDC122, CCDC83, CCNT2, CCT4, CDC42, CDC42SE2, CHD1, CHEK2, CHIC1, CISH, CNTN1, COBL, COBLL1, COL4A1, COL4A2, COPS2, CREBZF, CRISP1, CS, CSF2RB, CSPP1, CSTF1, CTNNA1, CUL4B, CXADR, CYP26B1, CYP2S1, DCAF12, DCTN5, DDX3Y, DENND5B, DMXL1, DNMT1, DOCK6, DSG2, DYDC2, DYNC1I2, DYNC1LI1, DYNLT5, DYRK2, E2F5, EEA1, EID1, EIF2S1, ENPP2, ENTPD1, ENTPD7, EPG5, EPN2, ERBB4, ERI2, ERRFI1, ESRRG, EVI5, EXD2, EXPH5, FAM47E-STBD1, FAM78B, FBXL19, FBXW2, FER, FERMT2, FEZ2, FGFR2, FLT1, FNDC3B, FRMD6, FRS2, FRYL, FUT9, FYTTD1, GAB3, GABRA4, GABRB1, GCA, GFPT1, GGCX, GJB4, GLB1, GLCCI1, GLYATL1, GOSR2, GPATCH4, GPM6A, GPR180, GREM2, GRM5, GRM6, GSG1L, GTF2E1, GUCY1A2, GZMK, HECW2, HIPK1, HMGCS1, HMGN2, HS6ST2, HSF5, HYCC2, IDI1, IGF2BP3, IL15, IMPA1, INHBB, ITGA9, ITGB6, JMJD1C, KCNJ9, KCNMA1, KDSR, KLF5, KPNA3, KRT28, LDB2, LEPROTL1, LIN7A, LIPT2, LMO4, LPAR4, LRP4, LYPLAL1, LYRM7, MACROH2A1, MAP2K5, MAP3K2, MAP3K9, MARK1, MARK3, MATR3, MCC, MECP2, MEST, MIER3, MMP1, MON2, MPP2, MRPL35, MTCH2, MTMR7, MXD1, MYO3B, MYO6, N4BP3, NAV3, NDST3, NDUFC2, NFAT5, NFIB, NNAT, NOAZFP, NPEPL1, NPHP1, NPL, NPTN, NRG1, NRP1, NRXN1, NTN4, NUDT21, NUFIP2, NUP153, OCLN, ORC4, PACSIN2, PAG1, PAPOLG, PAQR5, PCDH7, PCF11, PCSK1, PDE9A, PDIK1L, PDPR, PEX5L, PGAM4, PGM2L1, PGRMC2, PHACTR2, PHF20L1, PI4K2A, PIAS2, PIGA, PIK3C2A, PIP4K2A, PITPNM2, PLAA, PLEKHH1, PNPLA6, PPIL2, PPM1H, PRKAA1, PRKD3, PSAT1, PTCH1, PTPRA, PTPRE, PTPRG, PXMP4, QSER1, RAB31, RAB3C, RAB40B, RAB6A, RAP2A, RAPGEF6, RASSF8, RBM11, RBM7, RBMS2, RCBTB1, RNF128, RNF145, RNF169, ROCK2, RRP15, SATB1, SCAI, SCCPDH, SEC14L1, SEMA4A, SERINC5, SH3GLB1, SHC4, SLC16A7, SLC17A2, SLC22A11, SLC24A3, SLC25A46, SLC30A5, SLC30A7, SLC38A1, SLC38A10, SLC5A1, SLC5A3, SLPI, SMARCA2, SMURF1, SNCAIP, SNX11, SOCS3, SPRED1, ST18, ST6GAL2, STEAP4, STK32A, STRBP, STRN, SVIP, SYNCRIP, SYNDIG1L, SYNJ1, TACSTD2, TAF9B, TBC1D25, TDRD5, TEK, TGFB2, THNSL1, TMED5, TMEM127, TMEM181, TMEM218, TMEM39A, TMEM62, TNRC6A, TPT1, TRABD2B, TRAF3, TRIM45, TRIM6-TRIM34, TRIM65, TSGA10, TSPAN12, TSPAN9, TTC39C, TUBAL3, UBLCP1, UGDH, USP15, USP42, USP47, VWA2, WDR20, WEE1, WWC3, WWTR1, YOD1, YWHAB, ZBTB39, ZBTB43, ZBTB44, ZBTB9, ZC3H11D, ZC3H12B, ZC3HAV1, ZDHHC13, ZDHHC17, ZFAND5, ZMPSTE24, ZNF135, ZNF148, ZNF195, ZNF274, ZNF41, ZNF432, ZNF451, ZNF704, ZNF805, ZSWIM6
Column: 12967_2024_5876_MOESM7_ESM.xlsx-hsa-miR-5094-Unnamed_7

Genes (10): C6orf132, CABP7, COL4A2, DOCK6, FBXL19, INHBB, PTPRG, TEK, TSPAN9, WWTR1
Column: 12967_2024_5876_MOESM7_ESM.xlsx-hsa-miR-5094-Unnamed_14

Genes (505): AAK1, AARD, ABCB10, ABCC5, ABI1, ABLIM1, ACER3, ACLY, ACSL1, ADAMTSL1, ADAT1, ADH6, ADNP, ADO, AEBP2, AGFG1, AGTR1, AHCYL1, AK6, AKAP6, ALDH7A1, ALG6, ALKAL2, AMD1, AMER1, ANKLE1, ANO4, AP1S3, AP4S1, AP5B1, APLP2, APPBP2, ARFIP1, ARHGAP20, ARMCX6, ARPC2, ASAP2, ATG14, ATG2B, ATP11A, ATP2A2, ATP6V0B, ATP9A, ATPSCKMT, ATXN1, AVL9, AZIN1, BACH2, BCAT1, BCL11B, BLZF1, BMP2, C8orf58, CABP4, CACNG8, CADM1, CAMK2N1, CAMK4, CAMTA1, CARD16, CBFA2T3, CBFB, CBLB, CBX5, CCDC152, CCDC6, CCNK, CCNL1, CCNT2, CD1C, CD28, CD47, CDC42, CDKN2AIP, CDR2, CEACAM7, CEP57L1, CETN3, CHD5, CHRNB2, CHURC1, CISD2, CLASP2, CLCF1, CLIP4, CNOT6, COA5, COA8, COL12A1, COL5A1, COX19, CPEB1, CPEB2, CPEB3, CPPED1, CPSF4, CRAMP1, CREBBP, CRMP1, CSDE1, CSNK1G3, CTBP2, CTDSPL, CXCR1, CYP20A1, DAP3, DCAF12L2, DCAF8L1, DEPDC1B, DHTKD1, DIO2, DIXDC1, DMRT1, DNAJC21, DNM1L, DNMT3A, DSC1, DSC2, DSCAML1, DSE, DST, E2F3, E2F8, ECPAS, EEA1, EFHC1, EIF1AX, EIF3B, ELF1, ELOVL7, EML1, ENDOD1, EPHA2, EPPK1, ERLIN2, ETS1, EXOC3, EYS, FAM117A, FAM193A, FAM234B, FAM3C, FAM47E-STBD1, FBLIM1, FBXO22, FBXO45, FBXO9, FCRL4, FGD4, FGD6, FGF14, FHIT, FKBP1B, FLRT1, FOXA2, FOXQ1, FREM1, FRMD4A, FRMD6, GALNT15, GCFC2, GEMIN8, GJC1, GLCE, GLRA2, GNAI3, GNL3L, GOLGA4, GPATCH2L, GPBP1, GRIA2, GRID2, GTF2H3, GVQW3, HAUS6, HEATR1, HERC3, HMGN3, HMGXB4, HNRNPLL, HNRNPR, HOXB9, HSPA4L, HTRA1, IBTK, ICA1, ICA1L, IER5L, IL13, IL17RD, IL1R1, IL36B, INO80D, INSC, INTS7, IPO9, ITGA2, ITGA8, ITPRIPL2, JARID2, KATNAL1, KCNA6, KCNC2, KCNJ2, KCTD21, KDELR2, KDSR, KHDRBS1, KIAA0319, KLF12, KLHL3, KPNA4, KPNA6, KSR2, LAMC1, LARP4, LDLRAD4, LIN7C, LMLN, LMO4, LMO7, LPAR1, LRRC8B, LSM14A, LUZP2, LYRM7, MAGOHB, MAP3K19, MAP4K5, MAP7, MAPDA, MAPK1, MAPK14, MARVELD3, MBNL3, MBOAT2, MDM4, MED13, MEF2A, MEF2C, MEGF10, MEOX1, METTL21A, METTL8, MGAT4A, MIB1, MIER1, MIMS2, MIS12, MKRN1, MPI, MRPL18, MRPL19, MTERF1, MTMR6, MTMR9, MTX3, MYEF2, NANOS1, NCMAP, NCOA3, NEB, NEK9, NFAT5, NFRKB, NINL, NKX6-2, NMT2, NOP16, NPR3, NR4A2, NR4A3, NSL1, NTM, NUDT21, NUFIP2, NXPE3, OGT, OMA1, ONECUT2, OPA3, ORAI2, ORC4, OSBPL8, OTX2, P3H4, PAK3, PALLD, PAX5, PCDH17, PCDHA1, PCDHA10, PCDHA11, PCDHA12, PCDHA13, PCDHA2, PCDHA3, PCDHA4, PCDHA5, PCDHA6, PCDHA7, PCDHA8, PCDHA9, PCDHAC1, PCDHAC2, PCGF5, PDCD6IP, PDE10A, PDE3B, PDPK1, PEX26, PFKFB4, PGR, PGRMC2, PHAX, PHLDB1, PI4K2A, PIGY, PIN4, PLA2G4A, PLCB4, PLEKHA5, PLK3, PLPPR4, POGK, POLH, POLR3E, PPARGC1A, PPFIA1, PPM1A, PRKAB2, PRKAR2B, PRPF19, PRR11, PRR23C, PRTG, PSMA1, PTAR1, PTGER4, PTGFR, PTGFRN, PTPRE, PTPRU, PURB, PWWP3B, PYURF, QKI, RAB27A, RAB8B, RAB9B, RAC1, RAE1, RANBP6, RAP2A, RAP2C, RBBP5, RBFOX1, RBM46, RBM48, RC3H1, REST, RFLNB, RIN2, RIPK4, RNF11, RNF138, RPA4, RPS6KC1, RSRP1, RTKN2, RTN4, RUBCN, SACM1L, SACS, SAMD8, SCOC, SDC2, SEC24A, SELENOI, SELENOK, SEM1, SEMA6D, SERAC1, SERPINA9, SH3BP4, SH3TC2, SHANK1, SHOC2, SIPA1L1, SLAIN1, SLAIN2, SLC17A6, SLC1A1, SLC22A23, SLC25A27, SLC39A9, SLC3A2, SLC4A8, SLMAP, SLTM, SMAD2, SMAD4, SMIM14, SNRK, SNX30, SOCS5, SP110, SP8, SPAST, SPN, SPRED1, SRSF2, SSBP2, ST8SIA1, STK31, SUDS3, SURF4, SUV39H2, SYT11, TACC1, TAF4, TAFA4, TAOK3, TBCEL, TEAD1, TENT2, TET1, TFRC, THAP11, THEMIS, TICAM2, TIMP2, TIPE1, TLK1, TLR5, TM2D2, TMED7-TICAM2, TMEM106A, TMEM161B, TMEM218, TMEM245, TMEM260, TMT1A, TNFRSF9, TNIK, TNIP1, TP53INP1, TRAM1, TRAM2, TRIB2, TRIM55, TRIM9, TRIP12, TRPM1, TTC13, TTC19, TTC6, TTC9C, TXLNG, TXNRD1, U2SURP, UBASH3B, UBE2Q2, UBFD1, UBL7, UGCG, UGGT1, USP15, USP25, USP31, VEPH1, VGLL3, VKORC1L1, VNN2, VPS26A, VPS37B, WDFY3, WIPF3, WNK1, WNK2, XYLT1, YAE1, YPEL1, ZBBX, ZBTB38, ZBTB8A, ZC3H12C, ZC3H7B, ZDHHC21, ZFP91, ZFPM2, ZKSCAN1, ZNF236, ZNF25, ZNF264, ZNF281, ZNF354C, ZNF471, ZNF546, ZNF570, ZNF587B, ZNF704, ZNF714, ZNF737, ZZZ3
Column: 12967_2024_5876_MOESM7_ESM.xlsx-hsa-miR-4772-3p-hsa-miR-4772-3p

Genes (855): A1BG, A2ML1, AAK1, AARD, ABCB10, ABCB5, ABCC5, ABHD2, ABI1, ABLIM1, ACER3, ACLY, ACOT2, ACSL1, ADAMTSL1, ADAT1, ADCY7, ADH6, ADNP, ADO, AEBP2, AGFG1, AGTR1, AHCYL1, AK6, AKAP6, AKR7A2, ALDH6A1, ALDH7A1, ALDOA, ALG1, ALG6, ALKAL2, AMD1, AMER1, ANGPTL3, ANKLE1, ANKRD13A, ANKS4B, ANO4, AP1S3, AP4S1, AP5B1, APLP2, APPBP2, AQP1, AQR, ARF6, ARFIP1, ARHGAP20, ARHGAP29, ARHGEF17, ARHGEF39, ARIH2, ARL6IP5, ARL8A, ARMCX6, ARPC2, ARSK, ASAP2, ATAD3C, ATF7IP, ATG14, ATG2B, ATP11A, ATP2A2, ATP6V0B, ATP9A, ATPSCKMT, ATXN1, AVL9, AZIN1, BACH2, BCAT1, BCL11B, BET1L, BHMT2, BLZF1, BMP2, BMP7, BMPR1A, BMPR2, BPNT1, BPTF, BRMS1L, C3, C6orf132, C8orf58, CABP4, CACNG8, CADM1, CAMK2N1, CAMK4, CAMTA1, CAPZA2, CARD16, CAVIN4, CBFA2T3, CBFB, CBLB, CBX5, CCDC152, CCDC6, CCDC90B, CCNK, CCNL1, CCNT2, CD1C, CD28, CD47, CD58, CDC42, CDH5, CDK17, CDK9, CDKN2AIP, CDKN3, CDR2, CEACAM7, CENPF, CENPM, CEP57L1, CETN3, CFAP300, CFL1, CGGBP1, CHD5, CHD6, CHRNB2, CHURC1, CIAO1, CISD2, CLASP2, CLCF1, CLIP4, CMBL, CNDP1, CNKSR3, CNOT6L, COA5, COA8, COL12A1, COL5A1, COX19, COX20, CPEB1, CPEB2, CPEB3, CPPED1, CPSF4, CRAMP1, CREBBP, CRMP1, CSDE1, CSNK1G3, CTBP2, CTCFL, CTDSPL, CTPS1, CXCL14, CXCR1, CXorf38, CYCS, CYP20A1, CYP2B6, DAP3, DAZAP2, DBF4, DCAF10, DCAF12L2, DCAF8L1, DCTN5, DDX10, DDX19B, DDX24, DECR1, DENND5B, DENND6A, DEPDC1B, DFFA, DHTKD1, DIO2, DIS3L, DIXDC1, DMRT1, DNAAF10, DNAJB13, DNAJC21, DNAJC22, DNM1L, DNMT3A, DSC1, DSC2, DSCAML1, DSE, DST, E2F3, E2F8, EDARADD, EEA1, EFHC1, EIF1AX, EIF1B, EIF3B, ELF1, ELMOD3, ELOVL7, EMCN, EML1, ENDOD1, ENTHD1, EPHA2, EPPK1, ERCC8, ERLIN2, ETS1, EXOC3, EXOC8, EXOSC10, EYS, FAABTP, FADS1, FADS6, FAM107B, FAM117A, FAM120AOS, FAM177A1, FAM193A, FAM20B, FAM229B, FAM234B, FAM3C, FAM47E-STBD1, FBLIM1, FBXO22, FBXO45, FBXO9, FCAR, FCRL4, FFAR2, FGD4, FGD6, FGF14, FGFR1, FGFR1OP2, FHIT, FITM2, FKBP1B, FLRT1, FMC1-LUC7L2, FOXA2, FOXK1, FOXQ1, FPR1, FREM1, FRMD4A, FRMD6, FXN, G6PC1, GALNT15, GARIN1A, GATA6, GCFC2, GDE1, GEMIN8, GJA9, GJC1, GJD3, GK5, GLCE, GLRA2, GLYAT, GMEB1, GNAI3, GNB4, GNL3L, GNPNAT1, GOLGA2, GOLGA4, GP2, GPATCH2L, GPBP1, GPR155, GPR158, GPR82, GRIA2, GRID2, GSTM3, GTF2H3, GTF3C6, GTPBP10, GVQW3, GYG2, H2AC12, H3-3B, HAUS6, HCFC2, HEATR1, HERC3, HES2, HEYL, HIC2, HINFP, HM13, HMGB1, HMGCS1, HMGN3, HMGXB4, HNRNPLL, HNRNPR, HOXB9, HPSE, HS3ST1, HSD17B12, HSPA4L, HSPD1, HTRA1, HYPK, IBA57, IBTK, ICA1, ICA1L, IDE, IDS, IER5L, IFNAR1, IFNE, IGSF6, IL10RB, IL13, IL17RA, IL17RD, IL1R1, IL36B, IL5, IL6ST, INKA2, INO80D, INSC, INTS7, IPO9, IRAK4, ITGA2, ITGA8, ITPRIPL1, ITPRIPL2, JARID2, JMJD4, KATNAL1, KCMF1, KCNA6, KCNC2, KCNJ2, KCNK6, KCTD21, KDELR2, KDM2B, KDM5A, KDM5B, KDSR, KHDRBS1, KIAA0319, KIAA1586, KIAA1614, KIF5B, KLF12, KLF8, KLHL3, KLHL7, KPNA4, KPNA6, KRABD2, KSR2, LAMC1, LARP4, LDHA, LDLRAD4, LIAS, LILRA2, LIN7C, LMLN, LMO4, LMO7, LPAR1, LRIG2, LRP10, LRRC3C, LRRC8B, LSM10, LSM14A, LUC7L2, LUZP2, LYRM7, MAGOHB, MAP3K19, MAP4K5, MAP7, MAPDA, MAPK1, MAPK14, MAPKBP1, MAPT, MARVELD3, MATCAP2, MATR3, MAVS, MBNL3, MBOAT2, MCTS1, MDM4, MED12L, MED13, MED7, MEF2A, MEF2C, MEGF10, MELK, MEOX1, MESD, METTL14, METTL21A, METTL8, MGAT4A, MIB1, MICA, MIER1, MIMS2, MIS12, MKRN1, MLLT3, MOG, MPDU1, MPI, MPZ, MRNIP, MRPL18, MRPL19, MRPL58, MSL2, MTA3, MTERF1, MTF2, MTMR10, MTMR6, MTMR9, MTO1, MTX3, MYEF2, MYLK3, MYOZ3, NANOS1, NASP, NCMAP, NCOA3, NDST1, NEB, NEK9, NFAT5, NFRKB, NINL, NIPAL1, NKAP, NKX6-2, NMNAT1, NMT2, NOM1, NOP16, NPR3, NPTXR, NQO2, NR4A2, NR4A3, NRAS, NSL1, NTM, NUDT21, NUFIP2, NUP43, NUP93, NWD1, NXPE2, NXPE3, OGFOD1, OGT, OMA1, ONECUT2, OPA3, ORAI2, ORC4, ORC6, OSBPL8, OTX2, P3H4, PACS1, PACSIN2, PAK3, PALLD, PAX3, PAX5, PCDH17, PCDHA1, PCDHA10, PCDHA11, PCDHA12, PCDHA13, PCDHA2, PCDHA3, PCDHA4, PCDHA5, PCDHA6, PCDHA7, PCDHA8, PCDHA9, PCDHAC1, PCDHAC2, PCGF5, PDCD6IP, PDE10A, PDE3B, PDE4C, PDE4D, PDE6A, PDGFRA, PDLIM3, PDPK1, PEX26, PEX5L, PFKFB4, PGBD4, PGR, PGRMC2, PHAX, PHLDB1, PI4K2A, PI4K2B, PIAS2, PIGY, PIN4, PKP1, PLA2G12A, PLA2G4A, PLCB4, PLEKHA5, PLEKHM3, PLK3, PLPPR4, PNPT1, POC1A, POFUT4, POGK, POLH, POLR2D, POLR3E, PPARGC1A, PPFIA1, PPIC, PPM1A, PPME1, PRKAB2, PRKAG2, PRKAR2A, PRKAR2B, PRKD3, PROSER2, PRP4K, PRPF19, PRPF4, PRR11, PRR23C, PRTG, PSMA1, PSMB2, PSMB9, PTAR1, PTCD3, PTCHD3, PTGER3, PTGER4, PTGFR, PTGFRN, PTPRE, PTPRU, PURB, PWWP3B, QKI, QRSL1, RAB11FIP1, RAB27A, RAB3GAP2, RAB40B, RAB8B, RAB9A, RAB9B, RABAC1, RAC1, RACGAP1, RAE1, RANBP2, RANBP6, RAP2A, RAP2C, RBBP5, RBFOX1, RBM46, RBM48, RBM4B, RC3H1, RECK, RELCH, REST, RFFL, RFLNB, RHBDL2, RIN2, RIPK4, RNF11, RNF115, RNF138, RNF19B, RNF222, RNGTT, ROMO1, RPA4, RPS6KC1, RRP1B, RSBN1, RSBN1L, RSPH3, RSRP1, RTKN2, RTN4, RTTN, RUBCN, SACM1L, SACS, SAMD8, SCAF11, SCO1, SCOC, SDC2, SEC23B, SEC24A, SELENOI, SELENOK, SEMA5A, SEMA6D, SERAC1, SERF2, SERPINA4, SERPINA9, SERPING1, SET, SH3BP4, SH3TC2, SHANK1, SHOC2, SIGLEC9, SIPA1L1, SIRAL1, SLAIN1, SLAIN2, SLC10A6, SLC16A10, SLC17A6, SLC1A1, SLC1A5, SLC22A23, SLC25A27, SLC25A51, SLC30A5, SLC38A9, SLC39A9, SLC3A2, SLC4A8, SLMAP, SLTM, SMAD2, SMAD4, SMIM14, SNRK, SNRPD1, SNX30, SOCS5, SOX7, SP110, SP2, SP8, SPAST, SPATA21, SPN, SPOP, SPPL2A, SPRED1, SPTLC3, SRARP, SRSF2, SRSF7, SSBP2, ST3GAL2, ST8SIA1, ST8SIA5, STEEP1, STK31, SUDS3, SURF4, SUV39H2, SYAP1, SYNRG, SYT11, TACC1, TAF4, TAFA4, TANC2, TAOK3, TARS2, TBCEL, TBL1XR1, TCEANC2, TCF23, TEAD1, TENT2, TET1, TFRC, THAP11, THEM4, THEMIS, TICAM2, TIMELESS, TIMM29, TIMP2, TIPE1, TIRAP, TLK1, TLR5, TM2D2, TMCC3, TMED7-TICAM2, TMEM106A, TMEM161B, TMEM168, TMEM218, TMEM245, TMEM260, TMIGD2, TMT1A, TNFRSF13B, TNFRSF9, TNIK, TNIP1, TOR1AIP1, TP53INP1, TPRG1L, TRAM1, TRAM2, TRAPPC10, TRIB2, TRIM55, TRIM65, TRIM66, TRIM9, TRIP12, TRMT10B, TRPM1, TRPM7, TRUB2, TSHZ2, TSPAN6, TTC13, TTC19, TTC6, TTC9C, TTR, TXLNG, TXNDC12, TXNL1, TXNRD1, U2SURP, UBASH3B, UBE2Q2, UBFD1, UBL7, UBXN7, UGCG, UGGT1, UROS, USHBP1, USP14, USP15, USP25, USP31, USP37, VEPH1, VGLL3, VKORC1L1, VNN2, VPS26A, VPS37B, VSIG1, WDFY3, WIPF3, WNK1, WNK2, XRCC2, XYLT1, YAE1, YPEL1, ZBBX, ZBTB25, ZBTB38, ZBTB8A, ZC3H12C, ZC3H7B, ZCWPW1, ZDHHC21, ZFP91, ZFPM2, ZKSCAN1, ZKSCAN4, ZNF101, ZNF106, ZNF135, ZNF180, ZNF207, ZNF236, ZNF25, ZNF264, ZNF267, ZNF281, ZNF320, ZNF333, ZNF354C, ZNF384, ZNF430, ZNF431, ZNF439, ZNF471, ZNF487, ZNF518A, ZNF546, ZNF551, ZNF561, ZNF566, ZNF570, ZNF587B, ZNF621, ZNF655, ZNF665, ZNF704, ZNF714, ZNF730, ZNF737, ZNF799, ZNF829, ZNF85, ZZZ3
Column: 12967_2024_5876_MOESM7_ESM.xlsx-hsa-miR-4772-3p-Unnamed_2

Genes (419): AAK1, AARD, ABCB10, ABI1, ABLIM1, ACER3, ACLY, ACSL1, ADAMTSL1, ADAT1, ADH6, ADNP, ADO, AEBP2, AGFG1, AGTR1, AHCYL1, AKAP6, ALDH7A1, ALG6, AMD1, AMER1, ANKLE1, ANO4, AP1S3, AP4S1, AP5B1, APLP2, APPBP2, ARFIP1, ARHGAP20, ARMCX6, ARPC2, ASAP2, ATG14, ATG2B, ATP11A, ATP2A2, ATP6V0B, ATP9A, ATXN1, AVL9, AZIN1, BACH2, BCAT1, BCL11B, BLZF1, BMP2, C8orf58, CABP4, CACNG8, CADM1, CAMK2N1, CAMK4, CARD16, CBFA2T3, CBFB, CBLB, CBX5, CCDC152, CCDC6, CCNK, CCNL1, CCNT2, CD1C, CD28, CD47, CDC42, CDKN2AIP, CDR2, CEACAM7, CETN3, CHRNB2, CHURC1, CISD2, CLASP2, CLCF1, CLIP4, COA8, COL12A1, COL5A1, COX19, CPEB1, CPEB2, CPEB3, CPPED1, CPSF4, CREBBP, CRMP1, CSDE1, CSNK1G3, CTBP2, CTDSPL, CXCR1, CYP20A1, DCAF12L2, DCAF8L1, DEPDC1B, DHTKD1, DIO2, DIXDC1, DMRT1, DNAJC21, DNM1L, DNMT3A, DSCAML1, DST, E2F3, E2F8, EEA1, EFHC1, EIF1AX, EIF3B, ELOVL7, EML1, ENDOD1, EPHA2, EPPK1, ERLIN2, ETS1, EXOC3, FAM117A, FAM3C, FBLIM1, FBXO22, FBXO45, FBXO9, FCRL4, FGD4, FGD6, FGF14, FKBP1B, FLRT1, FOXA2, FOXQ1, FREM1, FRMD4A, FRMD6, GLCE, GLRA2, GNAI3, GNL3L, GOLGA4, GPBP1, GRIA2, GRID2, GTF2H3, HEATR1, HERC3, HMGN3, HNRNPR, HOXB9, HSPA4L, HTRA1, IBTK, ICA1, ICA1L, IER5L, IL13, IL17RD, IL1R1, INO80D, INSC, INTS7, IPO9, ITGA2, ITGA8, ITPRIPL2, JARID2, KATNAL1, KCNA6, KCNC2, KCNJ2, KCTD21, KDELR2, KDSR, KHDRBS1, KLF12, KLHL3, KPNA4, KPNA6, KSR2, LAMC1, LARP4, LIN7C, LMLN, LMO4, LMO7, LRRC8B, LSM14A, LUZP2, LYRM7, MAGOHB, MAP3K19, MAP4K5, MAP7, MAPDA, MAPK1, MAPK14, MBNL3, MBOAT2, MDM4, MED13, MEF2A, MEF2C, MEOX1, METTL8, MGAT4A, MIB1, MIER1, MIS12, MKRN1, MRPL18, MRPL19, MTMR6, MTMR9, MTX3, MYEF2, NANOS1, NCOA3, NEB, NEK9, NFAT5, NFRKB, NINL, NKX6-2, NMT2, NR4A2, NR4A3, NUDT21, NUFIP2, OGT, OMA1, ONECUT2, OPA3, ORAI2, ORC4, OSBPL8, OTX2, PALLD, PAX5, PCDH17, PCDHA1, PCDHA10, PCDHA11, PCDHA12, PCDHA13, PCDHA2, PCDHA3, PCDHA4, PCDHA5, PCDHA6, PCDHA7, PCDHA8, PCDHA9, PCDHAC1, PCDHAC2, PCGF5, PDCD6IP, PDE10A, PDE3B, PDPK1, PEX26, PFKFB4, PGR, PGRMC2, PHAX, PHLDB1, PI4K2A, PIGY, PLA2G4A, PLCB4, PLK3, POGK, POLR3E, PPARGC1A, PPFIA1, PPM1A, PRKAB2, PRKAR2B, PRPF19, PRR11, PRTG, PSMA1, PTAR1, PTGER4, PTGFR, PTGFRN, PTPRE, PTPRU, PURB, QKI, RAB27A, RAB8B, RAB9B, RAC1, RAE1, RAP2A, RAP2C, RBBP5, RBM46, RC3H1, REST, RIN2, RIPK4, RNF11, RNF138, RPA4, RPS6KC1, RTKN2, RTN4, SACM1L, SACS, SAMD8, SCOC, SDC2, SEC24A, SEMA6D, SERAC1, SERPINA9, SH3BP4, SH3TC2, SHOC2, SIPA1L1, SLAIN1, SLAIN2, SLC17A6, SLC1A1, SLC25A27, SLC39A9, SLC3A2, SLC4A8, SLMAP, SLTM, SMAD2, SMAD4, SNRK, SNX30, SOCS5, SP110, SP8, SPAST, SPRED1, SSBP2, ST8SIA1, STK31, SUDS3, SURF4, SUV39H2, TACC1, TAF4, TAOK3, TEAD1, TET1, TFRC, THAP11, TICAM2, TIMP2, TIPE1, TLK1, TLR5, TM2D2, TMED7-TICAM2, TMEM106A, TMEM161B, TMEM218, TMT1A, TNFRSF9, TNIK, TNIP1, TP53INP1, TRAM1, TRAM2, TRIB2, TRIM55, TRIM9, TRIP12, TRPM1, TTC13, TTC19, TTC9C, TXNRD1, UBASH3B, UBE2Q2, UBFD1, UBL7, UGCG, USP15, USP25, VGLL3, VKORC1L1, VNN2, VPS26A, VPS37B, WDFY3, WIPF3, XYLT1, YPEL1, ZBBX, ZBTB38, ZC3H12C, ZC3H7B, ZDHHC21, ZFP91, ZFPM2, ZKSCAN1, ZNF236, ZNF25, ZNF264, ZNF281, ZNF354C, ZNF471, ZNF546, ZNF570, ZNF587B, ZNF704, ZNF714, ZNF737, ZZZ3
Column: 12967_2024_5876_MOESM7_ESM.xlsx-hsa-miR-4772-3p-Unnamed_7

Genes (94): AAK1, ABI1, ABLIM1, ACER3, ALG6, AZIN1, BCAT1, CAMK4, CBX5, CCNT2, CD28, CD47, CDC42, CETN3, CLIP4, CSDE1, CYP20A1, DST, EEA1, EIF1AX, ELOVL7, FAM3C, FGD6, GLCE, GNAI3, GOLGA4, GPBP1, HEATR1, HMGN3, HNRNPR, IBTK, ICA1L, INO80D, INTS7, ITGA2, KLF12, KPNA4, LARP4, LIN7C, LMLN, LMO7, LRRC8B, LSM14A, MAGOHB, MBNL3, MBOAT2, MED13, MEF2A, MEF2C, MGAT4A, MIER1, MIS12, MRPL19, MTX3, MYEF2, NCOA3, NUDT21, NUFIP2, ORC4, PCGF5, PDCD6IP, PLA2G4A, PRKAB2, PTAR1, RAB8B, RC3H1, REST, RPS6KC1, RTKN2, SACM1L, SAMD8, SCOC, SERAC1, SHOC2, SMAD2, SMAD4, SNRK, SUV39H2, TFRC, TICAM2, TMEM161B, TP53INP1, TRAM1, TRIP12, TTC9C, USP15, VNN2, VPS26A, ZC3H12C, ZDHHC21, ZNF25, ZNF281, ZNF546, ZZZ3
Column: 12967_2024_5876_MOESM7_ESM.xlsx-hsa-miR-4772-3p-Unnamed_14

Genes (384): AAGAB, ABCB8, ABCG5, ABHD13, ABTB3, ACACB, ADCY1, ADGRL3, AFDN, AFG2A, AGO1, AGO2, AIRE, AKAP10, ALG1, AMOTL1, ANKDD1A, ANKRD42, AP1G1, APOLD1, ARFGAP1, ARHGAP18, ARHGEF7, ARSB, ASPH, ATP6AP2, AURKA, B4GALT6, BCL2L13, BCL2L15, BHLHE22, BIRC6, BMP2, BNC2, BRPF3, BTBD10, C2CD4A, C6orf47, CAB39L, CABCOCO1, CACNB2, CAPZA1, CASP2, CATSPERE, CBR1, CBX8, CCDC170, CCDC32, CCN2, CCN4, CCNC, CCR9, CD28, CD55, CD59, CDC50B, CDH6, CDK6, CDS1, CFAP95, CHRNB3, CLIC5, CLINT1, CNEP1R1, CNGB3, COG6, COQ7, CPSF7, CREB1, CSTPP1, CTAGE1, CTNNA3, CUX1, CYBB, CYREN, DCAF12L1, DCAF8, DCP2, DCUN1D1, DDX60L, DENND11, DGKE, DHRS13, DHX57, DKK1, DLG4, DNAI7, DNAJB14, DNAJB5, DNAJC22, DNAJC25, DPH1, DPH6, DUSP4, EFNA5, EIF3J, EIF4G3, ELAVL1, ELF1, ELOVL6, EMX2, ENC1, EXO5, EXOSC2, FAM149A, FBXO31, FBXO48, FBXO9, FBXW7, FFAR4, FGD6, FKBP1B, FMN1, FNBP1L, FRAS1, FRMD4B, GBP4, GCDH, GDPD2, GFI1, GFRA1, GLUL, GNRHR, GOLGA8A, GOLGA8B, GOLGA8N, GPATCH2L, GRM1, GTF2H5, HAUS2, HEMK1, HIPK3, HOMER1, HSBP1, IBA57, IFI44L, IGDCC4, IL1RAP, INSM1, IQCH, ITGA9, ITGB3, JAG2, JAKMIP3, KAZN, KBTBD2, KCNK1, KCNMA1, KICS2, LARP4B, LBH, LEMD3, LGR5, LRATD1, LRRC2, LRRTM1, LYPD1, LYSMD4, MACC1, MAL2, MAP1B, MAP2K1, MAP3K13, MAP3K9, MAP7, MAPT, MASP2, MASTL, MATN1, MBD5, MCMDC2, MED13L, MED24, METTL2B, MIA3, MIGA1, MLLT6, MMD2, MMP14, MMS22L, MPP2, MPST, MPZL1, MROH8, MSL1, MTR, MTURN, NAV2, NCOA5, NEGR1, NEK9, NFASC, NIFK, NKD1, NKX2-5, NLGN4X, NPAT, NPNT, NR2C2, NR4A3, NRG1, NRIP1, NRXN3, NSG1, NSL1, NUDT12, NUP50, NUS1, NWD1, NXF1, NXNL1, OLR1, ONECUT2, PAFAH1B1, PAGR1, PATE2, PAX3, PDE5A, PDE8A, PDGFD, PGR, PHF2, PHF20L1, PKNOX1, PLCH1, PLEK2, PLEKHA8, PLRG1, PM20D2, POLD3, POLR1D, POM121C, PPM1L, PPP1R17, PPP2R5D, PRB1, PRB2, PRDM2, PRDM7, PRKCA, PSAT1, PSD3, PSMD11, PTGER3, PUM2, RABIF, RAD51, RAD54B, RALGDS, RAVER2, RBBP4, REST, RGSL1, RNF125, RNF213, RNF217, RNMT, RORA, RRH, RSAD1, SAMD4A, SAMTOR, SAP18, SDC2, SDCCAG8, SETD7, SFXN5, SGCD, SGSH, SH2D5, SH3BP2, SH3BP4, SH3PXD2A, SH3PXD2B, SH3TC2, SHE, SHROOM1, SIPA1L2, SIX3, SKA3, SKP2, SLC10A2, SLC24A2, SLC30A8, SLC36A4, SLC6A5, SLCO3A1, SLMAP, SMG1, SMG7, SMIM43, SMIM7, SNRK, SNTB1, SNUPN, SOWAHD, SOX10, SPATA31D3, SPATA31D4, SPN, SPTLC2, STEAP3, TAB3, TAF5L, TANC2, TARDBP, TBX21, TCP11L2, TDRD10, TENT4B, TERF2IP, TGFBR3, TGM2, THAP5, TIA1, TIAM1, TLNRD1, TLR2, TM9SF1, TMED5, TMED7, TMEM106B, TMEM151B, TMEM191B, TMEM191C, TMEM268, TMEM87A, TMOD2, TMTC3, TNFRSF9, TNFSF4, TNPO1, TNRC6B, TRIB1, TRIM13, TSC22D1, TSC22D3, TSHR, TSPAN5, TXNDC16, UBE2H, UBP1, UBQLN4, UBR3, UBXN7, UNC13B, UQCRB, USP37, USP46, UTP23, UTP25, VAMP4, VDR, VEPH1, VHL, VSTM4, WDR20, WDR33, WDTC1, WNK4, XPO4, YARS1, YPEL2, ZBTB20, ZBTB43, ZBTB5, ZC3HC1, ZCCHC10, ZCCHC17, ZFAND5, ZFYVE26, ZNF264, ZNF287, ZNF354B, ZNF484, ZNF527, ZNF589, ZNF597, ZNF678, ZNF691, ZNF697, ZNF827, ZNRF3, ZSCAN2
Column: 12967_2024_5876_MOESM7_ESM.xlsx-hsa-miR-4639-3p-hsa-miR-4639-3p

Paper: PMC11577717 (part 8 of 12)
